Paper: PMC11906445
Gene lists read by software from the paper's tables and supplementary files (Rummagene). Names were converted to human gene symbols, whatever the organism studied; row order is not kept.

Column: Table4.xlsx-KEGG_GLYCOLYSIS_GLUCONEOGENESIS-Gene_Symbol
Genes (62): ACSS1, ACSS2, ADH1A, ADH1B, ADH1C, ADH4, ADH5, ADH6, ADH7, AKR1A1, ALDH1A3, ALDH1B1, ALDH2, ALDH3A1, ALDH3A2, ALDH3B1, ALDH3B2, ALDH7A1, ALDH9A1, ALDOA, ALDOB, ALDOC, BPGM, DLAT, DLD, ENO1, ENO2, ENO3, FBP1, FBP2, G6PC1, G6PC2, GALM, GAPDH, GCK, GPI, HK1, HK2, HK3, LDHA, LDHAL6A, LDHAL6B, LDHB, LDHC, PCK1, PCK2, PDHA1, PDHA2, PDHB, PFKL, PFKM, PFKP, PGAM1, PGAM2, PGAM4, PGK1, PGK2, PGM1, PGM2, PKLR, PKM, TPI1

Column: Table4.xlsx-HALLMARK_GLYCOLYSIS-Source_ID; Table4.xlsx-HALLMARK_GLYCOLYSIS-Gene_Symbol
Genes (200): ABCB6, ADORA2B, AGL, AGRN, AK3, AK4, AKR1A1, ALDH7A1, ALDH9A1, ALDOA, ALDOB, ALG1, ANG, ANGPTL4, ANKZF1, ARPP19, ARTN, AURKA, B3GALT6, B3GAT1, B3GAT3, B3GNT3, B4GALT1, B4GALT2, B4GALT4, B4GALT7, BIK, BPNT1, CACNA1H, CAPN5, CASP6, CD44, CDK1, CENPA, CHPF, CHPF2, CHST1, CHST12, CHST2, CHST4, CHST6, CITED2, CLDN3, CLDN9, CLN6, COG2, COL5A1, COPB2, CTH, CXCR4, CYB5A, DCN, DDIT4, DEPDC1, DLD, DPYSL4, DSC2, ECD, EFNA3, EGFR, EGLN3, ELF3, ENO1, ENO2, ERO1A, EXT1, EXT2, FAM162A, FBP2, FKBP4, FUT8, G6PD, GAL3ST1, GALE, GALK1, GALK2, GAPDHS, GCLC, GFPT1, GFUS, GLCE, GLRX, GMPPA, GMPPB, GNE, GNPDA1, GOT1, GOT2, GPC1, GPC3, GPC4, GPR87, GUSB, GYS1, GYS2, HAX1, HDLBP, HK2, HMMR, HOMER1, HS2ST1, HS6ST2, HSPA5, IDH1, IDUA, IER3, IGFBP3, IL13RA1, IRS2, ISG20, KDELR3, KIF20A, KIF2A, LCT, LDHA, LDHC, LHPP, LHX9, MDH1, MDH2, ME1, ME2, MED24, MERTK, MET, MIF, MIOX, MPI, MXI1, NANP, NASP, NDST3, NDUFV3, NOL3, NSDHL, NT5E, P4HA1, P4HA2, PAM, PAXIP1, PC, PDK3, PFKFB1, PFKP, PGAM1, PGAM2, PGK1, PGLS, PGM2, PHKA2, PKM, PKP2, PLOD1, PLOD2, PMM2, POLR3K, PPFIA4, PPIA, PPP2CB, PRPS1, PSMC4, PYGB, PYGL, QSOX1, RARS1, RBCK1, RPE, RRAGD, SAP30, SDC1, SDC2, SDC3, SDHC, SLC16A3, SLC25A10, SLC25A13, SLC35A3, SLC37A4, SOD1, SOX9, SPAG4, SRD5A3, STC1, STC2, STMN1, TALDO1, TFF3, TGFA, TGFBI, TKTL1, TPBG, TPI1, TPST1, TXN, UGP2, VCAN, VEGFA, VLDLR, XYLT2, ZNF292

Column: Table4.xlsx-WP_GLYCOLYSIS_IN_SENESCENCE-Gene_Symbol
Genes (11): ALDOC, ENO1, G6PD, GAPDH, HK1, LDHA, PGK1, PKM, PRKAA1, RB1, TP53

Column: Table4.xlsx-WP_GLYCOLYSIS_AND_GLUCONEOGENES-Gene_Symbol
Genes (45): ALDOA, ALDOB, ALDOC, DLAT, DLD, ENO1, ENO2, ENO3, FBP1, FBP2, G6PC1, GAPDH, GCK, GOT1, GOT2, GPI, HK1, HK2, HK3, LDHA, LDHAL6B, LDHB, LDHC, MDH1, MDH2, MPC1, MPC2, PC, PCK1, PDHA1, PFKL, PFKM, PFKP, PGAM1, PGAM2, PGK1, PGK2, PKLR, PKM, SLC2A1, SLC2A2, SLC2A3, SLC2A4, SLC2A5, TPI1

Column: Table4.xlsx-WP_AEROBIC_GLYCOLYSIS-Gene_Symbol
Genes (12): ALDOA, ENO1, GAPDH, GPI, HK1, LDHA, PFKM, PGAM2, PGK1, PKM, SLC2A1, TPI1

Column: Table4.xlsx-REACTOME_GLYCOLYSIS-Source_ID; Table4.xlsx-REACTOME_GLYCOLYSIS-Gene_Symbol
Genes (72): AAAS, ADPGK, ALDOA, ALDOB, ALDOC, BPGM, ENO1, ENO2, ENO3, GAPDH, GAPDHS, GCK, GCKR, GNPDA1, GNPDA2, GPI, HK1, HK2, HK3, NDC1, NUP107, NUP133, NUP153, NUP155, NUP160, NUP188, NUP205, NUP210, NUP214, NUP35, NUP37, NUP42, NUP43, NUP50, NUP54, NUP58, NUP62, NUP85, NUP88, NUP93, NUP98, PFKFB1, PFKFB2, PFKFB3, PFKFB4, PFKL, PFKM, PFKP, PGAM1, PGAM2, PGK1, PGK2, PGM2L1, PGP, PKLR, PKM, POM121, POM121C, PPP2CA, PPP2CB, PPP2R1A, PPP2R1B, PPP2R5D, PRKACA, PRKACB, PRKACG, RAE1, RANBP2, SEC13, SEH1L, TPI1, TPR

Column: Table4.xlsx-MODULE_306-Gene_Symbol
Genes (26): ACO1, ACO2, ALDOA, ALDOC, ENO1, ENO2, FH, GAPDH, IDH1, IDH2, IDH3B, IDH3G, LDHA, MDH1, PCK1, PCK2, PFKM, PFKP, PGAM1, PGK1, PKM, SDHA, SDHB, SDHD, SUCLG1, TPI1

Column: Table3.docx-0-Gene
Genes (6): ARTN, AURKA, FBP2, MERTK, PFKM, SDC1

Column: Table5.xlsx-Sheet1-Gene
Genes (117): ABCB6, ACO1, ADH1A, ADH1C, ADH4, ADORA2B, ADPGK, AGL, AGRN, AK3, ALDH1B1, ALDH2, ALDH3A2, ALDH3B1, ALDH3B2, ALDH7A1, ALDH9A1, ALDOA, ALDOB, ALDOC, ALG1, ANG, ANGPTL4, ANKZF1, ARPP19, ARTN, AURKA, B3GALT6, B3GAT1, B3GAT3, B3GNT3, B4GALT1, B4GALT2, B4GALT4, B4GALT7, BIK, BPGM, BPNT1, CACNA1H, CAPN5, CASP6, CD44, CDK1, CENPA, CHPF, CHPF2, CHST1, CHST12, CHST2, CHST4, CHST6, CITED2, CLDN3, CLDN9, CLN6, COG2, COL5A1, COPB2, CTH, CXCR4, CYB5A, DCN, DDIT4, DEPDC1, DLAT, DLD, DPYSL4, DSC2, ECD, EFNA3, EGFR, EGLN3, ELF3, ENO1, ENO2, ENO3, ERO1A, EXT1, EXT2, FAM162A, FBP1, FBP2, FH, FKBP4, FUT8, G6PC1, G6PC2, G6PD, GAL3ST1, GALE, GALK1, GALK2, GALM, GAPDH, GAPDHS, GCK, GCKR, GCLC, GFPT1, GFUS, GLCE, GLRX, GMPPA, GMPPB, GNE, GNPDA1, GNPDA2, GOT1, GOT2, GPC1, GPC3, GPC4, GPI, GPR87, GUSB, GYS1, GYS2

Column: Table5.xlsx-Sheet1-Source_ID
Genes (92): ABCB6, ADORA2B, ADPGK, AGL, AGRN, AK3, ALDH7A1, ALDH9A1, ALDOB, ALG1, ANG, ANGPTL4, ANKZF1, ARPP19, ARTN, AURKA, B3GALT6, B3GAT1, B3GAT3, B3GNT3, B4GALT1, B4GALT2, B4GALT4, B4GALT7, BIK, BPGM, BPNT1, CACNA1H, CAPN5, CASP6, CD44, CDK1, CENPA, CHPF, CHPF2, CHST1, CHST12, CHST2, CHST4, CHST6, CITED2, CLDN3, CLDN9, CLN6, COG2, COL5A1, COPB2, CTH, CXCR4, CYB5A, DCN, DDIT4, DEPDC1, DPYSL4, DSC2, ECD, EFNA3, EGFR, EGLN3, ELF3, ENO3, ERO1A, EXT1, EXT2, FAM162A, FKBP4, FUT8, GAL3ST1, GALE, GALK1, GALK2, GAPDHS, GCK, GCKR, GCLC, GFPT1, GFUS, GLCE, GLRX, GMPPA, GMPPB, GNE, GNPDA1, GNPDA2, GPC1, GPC3, GPC4, GPI, GPR87, GUSB, GYS1, GYS2
